Source: Rummagene, which extracts columns of genes from supplementary tables. Genes are given as human symbols even where the study used another organism, and not in the table's order.

Genes (11): CHL1, GOLM1, HSPG2, HYOU1, ICAM1, LSAMP, MEGF8, NCAM1, PRNP, SEMA4D, TNC
Column: pr500421v.nxml--gene_symbol; pr500421v.nxml--variables; pr500421v_si_002.xls-Suppl_Table_2-Unnamed_0; pr500421v_si_002.xls-Suppl_Table_4-Unnamed_0
Caption: of the 12 peptides for discriminating of PD from healthy controls (age ≥50) (Table **4**)  ROC and Correlation DataPRNPGOLM1NCAM1PRNP, HSPG2, MEGF8, and NCAM1PRNP, HSPG2, MEGF8, NCAM1, ICAM1, TNC, GOLM1, CHL1_ISG, CHL1-IIP, and LSAMP

Genes (39): ASAH1, BCAM, BTD, CBX6, CFH, CHL1, CLU, CNTN2, COL12A1, CP, CPQ, CTSD, DPP10, DPP6, ENPP2, GOLM1, HSPG2, HYOU1, ICAM1, ICAM5, IGSF8, ITGAV, LAMP1, LRP1, LSAMP, MEGF8, NCAM1, NRCAM, PCDH9, PRNP, PTGDS, SEMA4D, SERPINA1, SERPINA3, SERPINA4, SIRPA, SLC3A2, TNC, VTN
Column: pr500421v_si_002.xls-Suppl_Table_1-Unnamed_0
Caption: pr500421v_si_002.xls

Genes (15): BCAM, CHL1, DPP10, DPP6, GOLM1, HSPG2, HYOU1, ICAM1, LSAMP, MEGF8, NRCAM, PRNP, PTGDS, SEMA4D, TNC
Column: pr500421v_si_002.xls-Suppl_Table_3-Unnamed_0
Caption: pr500421v_si_002.xls

Paper: PMC4224986
